Paper: PMC13811382
Source: Rummagene, which extracts columns of genes from supplementary tables. Genes are given as human symbols even where the study used another organism, and not in the table's order.

Column: v1.xml-TABLE_2-Gene; MDS-41-2922-s001.xlsx-Suppl_Table_8-Supplementary_Table_8_MAFs_for_selected_variants_amongst_EOPD_cases_all_PD_cases_and_all_controls_for_AMP-PD_and_UKBB
Genes (5): ATP5MC3, TBC1D24, DNAJC12, TMEM151A, KMT2B

Column: MDS-41-2922-s001.xlsx-Suppl_Table_1-Unnamed_1; MDS-41-2922-s001.xlsx-Suppl_Table_5-Unnamed_1
Genes (50): DNAJC12, AOPEP, ATP5MC3, SLC6A3, TMBIM1, PRRT2, KCNN2, TOR1A, KCNA4, SLC30A10, GPATCH11, COL6A3, PRKRA, GNAO1, SLC39A14, SLC18A2, TUBB4A, VPS11, MECR, GCH1, ACTB, THAP1, NR4A2, PNKD, TMEM54, MPPE1, KMT2B, CHMP1B, PDZD8, WARS2, TH, ANO3, HPCA, SHQ1, GNAL, SGCE, SCP2, EIF2AK2, PLEKHG2, COX20, VPS16, KCTD17, ATP1A3, TBC1D24, TMEM151A, NUP54, SLC2A1, TSPOAP1, SQSTM1, SPR

Column: MDS-41-2922-s001.xlsx-Suppl_Table_2-Unnamed_1; MDS-41-2922-s001.xlsx-Suppl_Table_6-Unnamed_1
Genes (44): PNKD, GNAO1, EIF2AK2, ACTB, SLC18A2, PRKRA, PLEKHG2, WARS2, COX20, COL6A3, PRRT2, SGCE, VPS11, KCNA4, TMEM151A, SCP2, NR4A2, MECR, TSPOAP1, SLC2A1, KMT2B, KCNN2, TUBB4A, THAP1, SHQ1, AOPEP, TH, SPR, VPS16, SLC39A14, TOR1A, ATP1A3, GNAL, SLC30A10, ANO3, ATP5MC3, GCH1, SLC6A3, SQSTM1, TBC1D24, KCTD17, NUP54, HPCA, DNAJC12

Column: MDS-41-2922-s001.xlsx-Suppl_Table_4-Unnamed_2
Genes (32): SPR, AOPEP, COX20, COL6A3, GNAO1, TBC1D24, TMEM151A, VPS11, SLC6A3, SQSTM1, WARS2, KCNN2, SCP2, PRKRA, TH, SLC2A1, PRRT2, TOR1A, ANO3, DNAJC12, THAP1, MECR, HPCA, PLEKHG2, ATP1A3, SHQ1, SLC39A14, PNKD, GCH1, SLC18A2, TUBB4A, SGCE
